Gene lists read by software from the paper's tables and supplementary files (Rummagene). Names were converted to human gene symbols, whatever the organism studied; row order is not kept.

Genes (37): S100A8, NCF4, S100A9, CTSG, HSPA1A, PRG2, BPIFB1, PGLYRP1, HMOX1, CTSL, LCN2, NCF2, HP, CD14, CAMP, CD177, MAP2K6, CYBB, NCF1, ELANE, MMP8, SLC2A3, HVCN1, LTF, CEBPB, HK3, QSOX1, GSTA1, SFTPD, RAC2, VAV1, SQSTM1, ALOX5, GCA, C5AR1, SDC4, MMP9
Column: Table_1.XLSX-Sheet2-Fluid_shear_stress_and_atherosclerosis
Caption: between CON and INF sample groups of 18 mice lung can be found in **Supplementary Table 1**  List of differentially expressed proteins identified between CON and INF sample group of mice lung  Click here for additional data file

Paper: PMC8138179
